Paper: PMC5207784
Source: Rummagene, which extracts columns of genes from supplementary tables. Genes are given as human symbols even where the study used another organism, and not in the table's order.

Column: pone.0169233.s002.docx-0-Gene
Caption: the results were in concordance with the known genotypes and between the 2 platforms (**S2 Fig**)  Concordance between Taqman SNP genotyping assays and iPLEX PGx 68 Panel.(DOCX)  Click here for additional data file
Genes (5): CYP2C19 CYP2C9 CYP2D6 CYP3A5 VKORC1
